Paper: PMC12177853
Source: Rummagene, which extracts columns of genes from supplementary tables. Genes are given as human symbols even where the study used another organism, and not in the table's order.

Column: SMLL-21-2409012-s001.docx-0-Primers
Genes (6): CXCL2 IL6 CCL2 IL4 IL10 IL5
